Gene lists read by software from the paper's tables and supplementary files (Rummagene). Names were converted to human gene symbols, whatever the organism studied; row order is not kept.

Genes (126): ABCG2 ADAMTS6 AP1M2 AREG AXL BCAT1 BDNF C12orf75 CAPG CD99 CDH11 CDH2 CNTNAP2 COL12A1 COL16A1 COL1A1 COL5A1 CPA4 CPEB2 CTU1 CXCL1 CXCL8 DAAM1 DAB2 DENND5B DKK1 DLC1 DLX2 DOCK2 DPF3 DSEL DUSP4 EMP1 EREG EVI5 EXOC3 FGF5 FGFBP1 FOXC2 FOXF1 FRMD4B FSTL1 FSTL3 GCLM GDA GNG11 GPAT3 GPR39 HMOX1 HS3ST3A1 HS3ST3B1 IFI44L IFI6 IL11 IL6 IL7R INAFM1 INHBA ISG15 KCNMA1 KRT14 KRT17 KRT6A KRT81 LAMC2 LANCL2 LBH LPXN LUM LYPD1 MAP1B MDGA1 MFAP5 MICAL2 MMP2 MN1 MSLN MYH15 NEDD9 NNMT NR4A3 NTM P2RY6 PAK3 PAPPA PCDH9 PCSK1N PFKFB4 PGBD5 PMEPA1 POU2F2 PREX1 PRR16 PTGS2 RIPOR3 RRAD SCG2 SEMA5A SERF1B SH3BGRL SHISAL1 SLC16A2 SLC3A2 SPHK1 TAP2 TBX3 TH THBS1 TLL1 TMEM156 TMEM171 TMEM200A TNFRSF12A TPH2 TRIM22 TSPAN5 UGT1A1 UST WNT7A WNT7B XKRX ZBED1 ZBED2 ZC3H12A ZNF287 ZNF365
Column: 42003_2023_4437_MOESM4_ESM.xlsx-Supplementary_Fig_7a-Unnamed_1
Caption: during the current study is available in the ArrayExpress repository under the accession number: E-MTAB-**1**  Supplementary Data 1

Genes (215): ACSS2 ADORA1 AMY2B ANGPTL4 AQP3 AQP7 ASB2 ASIC1 ASIC2 ATP8A1 BMP7 BTN2A2 C1QL1 C2orf76 C2orf92 CA11 CACNB2 CADM4 CAPN8 CARD14 CARF CCDC159 CCDC80 CCL5 CD14 CD22 CDK18 CEL CFAP54 CIMIP2C CITED2 CLDN4 CLYBL COBL COL9A3 COX6B2 CP CRACR2B CTDSPL2 CTSH CYP3A7 DDIT4 DNAI7 DNM1 DUSP9 EBF4 EEF1A2 EGLN3 EPB41L1 EPS8L1 ESRP1 FA2H FAM131C FAM149A FAM171A2 FCGRT FCHO1 FGD3 FLT4 FOXA2 FPGT FXYD2 FXYD6-FXYD2 GAA GALNT14 GAREM2 GARNL3 GATA3 GIPR GLUL GNG2 GPR162 GRHL2 H2BC21 H4C9 HMGB1 ICAM5 ICOSLG IGSF9B ING4 IRF5 ISYNA1 KCNK2 KCNK3 KCNK5 KCTD21 KHDRBS3 KLHL28 KLRC1 KLRC4 KRT15 KSR1 LAD1 LARGE1 LAT2 LCN2 LDB2 LDHD LEMD1 LGALS4 LGALS9B LIAT1 LRATD1 LRRC20 MAP4K1 MAPK3 MAPT MEIS3 MELTF MMP15 MPI MT-ATP6 MT-ATP8 MT-CO1 MT-CO2 MT-CO3 MT-CYB MT-ND3 MT-ND4 MT-ND4L MT-ND5 MXI1 MYO15B NAALADL2 NCAM1 NDRG1 NDRG2 NEURL1B NFATC4 NGFR NIBAN1 NICN1 NKX1-2 NLRP2 NOTUM NPIPB4 NREP NXPH4 OCLN OSCAR PADI3 PBX1 PCDH1 PCDH11X PDE9A PEAK1 PGGHG PHOSPHO1 PIK3AP1 PIP5KL1 PLCG2 PLCXD1 PLEKHB1 PNCK POT1 PPFIA4 PPFIBP2 PTP4A3 PTPRH RANBP3L RCOR2 RCSD1 REEP6 RERG RFESD RPL39 RRAGD S100A14 S100A8 S100A9 SCNN1A SEMA4A SERPINA1 SERPINA3 SERPINF1 SERPINF2 SH3GL3 SIMC1 SIRPB1 SLAIN1 SLC27A1 SLC6A12 SLC6A8 SMARCD3 SORBS1 SPATA6 SPEF2 ST18 ST6GALNAC2 SYT12 SYT7 SYTL2 TBL1X TFPI TJP3 TLE2 TMEM107 TMEM139 TMEM145 TOX2 TP53I11 TP73 TRIQK U2AF1 VMAC WDR31 ZCCHC7 ZFAND6 ZMIZ2 ZNF292 ZNF467 ZNF488 ZNF493 ZNF596 ZNF774
Column: 42003_2023_4437_MOESM4_ESM.xlsx-Supplementary_Fig_7a-Unnamed_6
Caption: during the current study is available in the ArrayExpress repository under the accession number: E-MTAB-**1**  Supplementary Data 1

Genes (64): ABCA1 AHRR AREG AXL CAPG CDH11 CFAP251 COL12A1 COL16A1 COL1A1 COL5A1 CPA4 CXCL1 DKK1 DLC1 DLX2 DUSP4 EXOC3 FGFBP1 FSIP1 FSTL1 FSTL3 GDA GLI2 GNG11 GPR39 HMOX1 IFI6 IGFBP1 IL11 IL6 IL7R INHBA ISG15 KCNMA1 KRT14 KRT16 KRT17 KRT19 KRT7 KRT81 KRT83 KRT86 LYPD1 MICAL2 MMP2 MN1 NAV3 PAPPA PCSK1N PFKFB4 PGBD5 PMEPA1 PTGS2 RRAD SCG2 SHISAL1 TBX3 TH THBS1 TNFRSF12A VCAN WNT7A ZBED2
Column: 42003_2023_4437_MOESM4_ESM.xlsx-Supplementary_Fig_7a-Unnamed_11
Caption: during the current study is available in the ArrayExpress repository under the accession number: E-MTAB-**1**  Supplementary Data 1

Genes (65): ABCA3 ANGPTL4 AQP3 ASIC1 B4GALNT1 BMP7 C1QL1 C3 CA9 CCL5 CD14 CDK18 CEL CITED2 CLDN4 CLDN7 COXFA4L2 DDIT4 DNM1 DUSP9 EEF1A2 EGLN3 ELF3 ENO2 FXYD2 FXYD6-FXYD2 GAA GLUL H2BC21 HAP1 HID1 ISYNA1 KCNK3 KHDRBS3 KREMEN2 LAT2 LCN2 MELTF MT-ATP6 MT-ATP8 MT-CO2 MT-CO3 MT-CYB MT-ND2 MT-ND4 MXI1 NCAM1 NDRG1 NGFR NOTUM NXPH4 PADI3 PCDH1 PLIN4 PPFIA4 PTPRU REEP6 SCNN1A SERPINA1 SLC6A12 SLC6A8 SORBS1 TJP3 TOX2 ZNF774
Column: 42003_2023_4437_MOESM4_ESM.xlsx-Supplementary_Fig_7a-Unnamed_16
Caption: during the current study is available in the ArrayExpress repository under the accession number: E-MTAB-**1**  Supplementary Data 1

Genes (7): AXL CDH11 COL1A1 IL11 IL6 IL7R MMP2
Column: 42003_2023_4437_MOESM4_ESM.xlsx-Supplementary_Fig_7b-Unnamed_1
Caption: during the current study is available in the ArrayExpress repository under the accession number: E-MTAB-**1**  Supplementary Data 1

Paper: PMC9845355
